Source: Rummagene, which extracts columns of genes from supplementary tables. Genes are given as human symbols even where the study used another organism, and not in the table's order.

Genes (15): GPX7, AFF3, BAD, GLIS3, CCR5, SNX19, CTSB, CTSH, INS, CTLA4, WFS1, IL7R, GSTT1, IL27, IL10
Column: fendo-15-1335435.nxml-Table_1-Gene

Paper: PMC10858453
